Paper: PMC11076713
Source: Rummagene, which extracts columns of genes from supplementary tables. Genes are given as human symbols even where the study used another organism, and not in the table's order.

Column: Table_1.xlsx-Primer_list-Primers_List
Genes (14): APOBEC3A, CCL8, CXCL10, EIF2AK2, IDO1, IL15, IL32, RIGI, SOCS3, STAT1, STAT3, TLR3, TLR7, TNFSF13B
